Paper: PMC12487045
Source: Rummagene, which extracts columns of genes from supplementary tables. Genes are given as human symbols even where the study used another organism, and not in the table's order.

Column: 12888_2025_Article_7333.nxml-Table_3-Unnamed_0; 12888_2025_Article_7333.nxml-Table_5-Unnamed_0
Genes (5): CUX2, DTNBP1, GSDMD, IL18, NLRP3
